Gene lists read by software from the paper's tables and supplementary files (Rummagene). Names were converted to human gene symbols, whatever the organism studied; row order is not kept.

Genes (13): ACVR2A AKT1 AMER1 APC CTNNB1 FBXW7 MTOR PIK3C2B PIK3CD PIK3R2 PTEN TGFBR2 TP53
Column: v1.xml-Table_5-Gene_ID

Paper: PMC8170835
